Source: Rummagene, which extracts columns of genes from supplementary tables. Genes are given as human symbols even where the study used another organism, and not in the table's order.

Genes (132): ACSL1 AHR AKR1C1 ALDH1L2 ASF1B ASNS ASPH ATF3 ATF4 ATG12 BEX2 BHLHE40 BIRC5 BMAL1 BNIP3L BRIP1 CARS1 CBX4 CCNA2 CCNB1IP1 CCNE2 CCNF CCNG2 CD55 CDC6 CDK2 CDK7 CDKN1A CDT1 CEBPB CEBPG CHAF1A CITED2 CSNK1G3 CYP1A1 CYP1B1 CYP51A1 DDIT3 DDIT4 DNAJB9 DNAJC10 E2F2 E2F7 EGR1 EIF1 EIF2AK3 EIF4EBP1 EPAS1 EPRS1 ERRFI1 ESR1 FBXO11 FBXO5 FDFT1 FEN1 FOXO3 FTH1 GADD45A GDF15 GINS2 GLRX HELLS HERPUD1 HIF1A HMGCR HMOX1 HSPA13 HSPA2 HSPA5 IARS1 IER3 IFNGR1 JMY KCNE4 KIF11 KLF4 MAP1LC3B MAPK8 MCM2 MCM3 MCM4 MCM5 MCM7 MKI67 MKNK2 MSMO1 MTHFD2 MTRR MYOZ2 NFE2L1 NFE2L2 NIBAN1 PCK2 PCNA PKMYT1 RASD1 RASSF3 RECQL4 RFC3 RHOB S100P SAT1 SC5D SENP6 SESN2 SKP2 SLC1A4 SLC38A2 SLC7A11 SLC7A5 SLITRK6 STC2 TANK TBL1X TK1 TNFRSF10B TOX3 TP53INP1 TRIB1 TRIB3 TYMS UBE2C UBR1 UHRF1 UNC5B USP3 VEGFA WARS1 WIPI1 YARS1 YWHAH ZFP36L2
Column: 1471-2210-7-11.nxml--Gene_Symbol
Caption: are summarized in Figure 4. Expression values of selected genes are presented in Table **2**  List of selected genes regulated by black cohosh extract in MCF-7 cells. Genes are listed with symbol, GenBank accession number and fold changes vs. DMSO control of two independent microarray experiments. Genes in bold are associated to stress response. Those written in italics have been verified by real-time RT-PCR. A full list with all 431 genes is available [see Additional file 1]DDIT4P8TP53INP1TNFRSF10BIER3BNIP3LHELLSBIRC5GDF15VEGFCCNG2DDIT3RASD1SESN2GADD45ACDKN1AFOXO3ACCNB1IP1CDK7CCNFSKP2CHAF1APKMYT1E2F2Spc24CCNA2MKI67CCNE2E2F7KIF11RECQL4CDK2MCM3CDC6CDT1BRIP1MCM5MCM7UHRF1TK1PCNARFC3MCM2Pfs2FEN1MCM4TYMSASF1BC1orf24SARSDNAJC10DNAJB9HERPUD1WARSMKNK2EIF4EBP1STCHEIF2AK3MARSMAP1LC3BYARSCARSIARSFBXO11UBR1EPRSHSPA5TBL1XUSP3EIF1GARSSENP6APG12LUfm1HSPA2FBXO5UBE2CBHLHB2TNRC9CITED2CEBPBCEBPGJMYEPAS1NFE2L2ATF3ATF4EGR1NFE2L1CBX4KLF4ZFP36L2DAFRHOBUNC5BSTC2TANKIFNGR1MIG-6RASSF3AHRTRIB1TRIB3ARNTLCSNK1G3HIF1AJNK1YWHAHESR1SLC7A11KCNE4SLC7A5SLC38A2FTH1SLC1A4CYP1A1AKR1C1ALDH1L2CYP1B1HMOX1GLRXSC4MOLASPHMTRRMTHFD2SC5DLCYP51A1FDFT1HMGCRASNSACSL1PCK2SATMALAT-1S100P---LOC222171BEX2MYOZ2WIPI49SLITRK6

Paper: PMC2194763
